Paper: PMC3534854
Source: Rummagene, which extracts columns of genes from supplementary tables. Genes are given as human symbols even where the study used another organism, and not in the table's order.

Column: v1.xml-Table_4-Unnamed_0
Genes (9): ANKRD11, SLC25A5, GPANK1, CLIC1, PPT2, CD4, CD6, PRB3, WHR1
